Gene lists read by software from the paper's tables and supplementary files (Rummagene). Names were converted to human gene symbols, whatever the organism studied; row order is not kept.

Genes (46): CDYL, MMAA, VPS39, ZNF519, TNFRSF25, C8A, ARHGAP27, WWC3, UBASH3A, RESF1, UST, NAALADL2, STAMBP, CRABP2, WDR81, ZNF2, CXCL12, IL1B, UGT1A8, CXCR3, RBP4, TSKU, FNDC10, CXCL2, ZNF646, LRP3, CRHBP, PDE3B, IL23A, ALDH18A1, SPICE1, CSNK1G2, TRIM31, ZNF254, ELL, ZNF286A, PTK6, PTCRA, CTNS, GLI4, FRMD3, DTNBP1, LRRC17, CAMTA2, ANO8, RNF150
Column: 41392_2023_1511_MOESM2_ESM.xlsx-E6b_Regulatory_unit_top_genes-Unnamed_1991
Caption: to various clusters using well-established sets of marker genes (Fig. 3c and Supplementary Data **1**)  Supplementary Data 1

Genes (40): HHLA2, SLC4A1AP, KCNA1, ADGRE3, HEXA, CEACAM4, CFP, CNTN3, MYO15A, TBC1D2, CXorf65, USP20, HCAR2, ARHGAP15, TIGD2, SLC22A16, C1QA, EFNB3, BLTP3A, ADORA3, CLEC4E, NIT1, TXLNB, AIMP1, HLA-DRB1, NUDT18, TTLL6, PPP1R16B, KHK, C2orf92, C16orf54, ULBP1, ZSCAN5B, CMTM2, SH2D4B, CD99, FCGRT, DPEP2, NOC4L, STARD8
Column: 41392_2023_1511_MOESM2_ESM.xlsx-E6b_Regulatory_unit_top_genes-Unnamed_1992
Caption: to various clusters using well-established sets of marker genes (Fig. 3c and Supplementary Data **1**)  Supplementary Data 1

Genes (43): CYBB, PNPLA3, B3GALT2, GIMAP8, ISCA1, GATA6, SLC35G3, SLC16A11, ZNF93, GMPR, SRGAP1, BMX, WNK4, NOL8, EIF5AL1, DOCK1, SPOCK1, IRAG2, BLTP3B, RIN1, NT5DC2, SGF29, PIGV, CRYBG2, CA8, CD200R1, C14orf39, PDZRN3, CACNB4, QPRT, ZNF616, SEC23IP, POU5F1B, IL10, SNX31, MCTP2, TOP6BL, ZNF785, ERCC8, RTN1, RGS13, C14orf93, ARHGAP42
Column: 41392_2023_1511_MOESM2_ESM.xlsx-E6b_Regulatory_unit_top_genes-Unnamed_1993
Caption: to various clusters using well-established sets of marker genes (Fig. 3c and Supplementary Data **1**)  Supplementary Data 1

Genes (44): GATC, MFSD11, ZNF236, FAM124A, H3-5, RASIP1, SLC10A7, CRNN, ATN1, FGF13, TOMM40L, ATL2, KDM2B, SLC25A30, MAGI1, BCL9, MYH10, RBM14, EDC3, ADCK1, PNPLA3, SAMD1, PTGR2, ANKRD13A, CNNM3, EPHB2, UTP25, TNC, OVCH1, ZNF584, IL34, RHOBTB2, EMP1, XPO4, ERV3-1, GLDN, CDK2AP2, ATG16L2, NR1I2, ZNF135, ADCY3, PRKCZ, MED26, CC2D1B
Column: 41392_2023_1511_MOESM2_ESM.xlsx-E6b_Regulatory_unit_top_genes-Unnamed_1994
Caption: to various clusters using well-established sets of marker genes (Fig. 3c and Supplementary Data **1**)  Supplementary Data 1

Genes (43): ZC3H3, BARX1, PDCD2L, PAQR7, FITM1, GALT, CAMKK2, PANK4, CLP1, PLEKHA8, PDE3B, CLCN6, GAB2, EIF3C, ZBTB40, SLC28A3, CCDC126, POLE, RAB11FIP3, RGL3, ANKRD53, RABGGTB, DNASE1, CRTAM, SENP3, GEMIN4, DCTN4, ZNF227, SPTLC1, ARHGAP6, EEA1, SLC29A1, STK10, PPARD, PAQR3, IDUA, CDH23, SLC16A10, RBM7, STAT5B, PIP4P2, KCTD5, L3MBTL4
Column: 41392_2023_1511_MOESM2_ESM.xlsx-E6b_Regulatory_unit_top_genes-Unnamed_1995
Caption: to various clusters using well-established sets of marker genes (Fig. 3c and Supplementary Data **1**)  Supplementary Data 1

Genes (31): ACOX3, RBPMS2, RNF216, GPT, ADAMTS7, OPLAH, RASL11A, ASIC1, PRX, ZKSCAN2, EHMT1, NHLH1, PIGM, MFAP2, MC1R, GSTCD, ZNF182, PIKFYVE, ZNF607, ZNF345, YJEFN3, TEKT3, ZNF324, ZBTB48, MLXIPL, ZNF616, ZNF354A, ZNF446, TDP1, EDN2, TADA1
Column: 41392_2023_1511_MOESM2_ESM.xlsx-E6b_Regulatory_unit_top_genes-Unnamed_1996
Caption: to various clusters using well-established sets of marker genes (Fig. 3c and Supplementary Data **1**)  Supplementary Data 1

Genes (40): POFUT1, SYNPO2, ZNF426, NPC1, CDH12, PALD1, NMD3, EEF1AKMT3, TAF5L, CSPG4, C14orf39, MRAS, PARP15, SOWAHC, VAC14, DOCK10, NHERF2, TRIM55, CCK, SHF, C6, PPP4R4, GNPDA2, SP140L, TMEM185B, HILPDA, PTPRJ, TMEM74B, VNN1, DSG3, CPXM2, ZNF45, NDUFAF6, TGM1, GATA2, NMB, CHRNB1, PDZD4, ZNRF3, POU2AF1
Column: 41392_2023_1511_MOESM2_ESM.xlsx-E6b_Regulatory_unit_top_genes-Unnamed_1997
Caption: to various clusters using well-established sets of marker genes (Fig. 3c and Supplementary Data **1**)  Supplementary Data 1

Genes (45): ZNF613, S100A2, SCN4A, BEGAIN, DSEL, FBXO46, PTN, CALHM6, ADH1A, ITK, ASCL3, RAD51, FSD1, SYNC, EGR1, MCM7, PIM2, BTBD9, RGMB, SLC15A4, TARS3, RBM45, CD200, FAM209B, TBC1D12, JAK3, TNNT1, GDF15, BATF2, COL3A1, C1QTNF1, ITM2B, MBNL1, COL24A1, SERPINE2, KDR, TNS4, CDH17, EPB41, GABRB1, HRK, ZSCAN2, AKR1B1, RND1, MYBPC2
Column: 41392_2023_1511_MOESM2_ESM.xlsx-E6b_Regulatory_unit_top_genes-Unnamed_1998
Caption: to various clusters using well-established sets of marker genes (Fig. 3c and Supplementary Data **1**)  Supplementary Data 1

Genes (45): XRCC4, ABHD15, PRR3, ZNF335, ZNF569, FNTB, CHKB, ANKEF1, PRR22, THEM4, LSM14B, CNTRL, KLHL7, ERCC6, MDC1, RASSF2, IFNAR2, HHATL, NRM, HCFC2, RASD1, INTS12, ABCC4, C17orf107, IFITM1, THY1, PGM5, PPM1K, MBD3, ARMC5, GTF3C1, AKR1C4, HSD17B7, ETV7, ZNF470, PPP1R3E, NLRC5, VPS25, FTO, TECTA, RIC8B, RIMOC1, WNK2, SUV39H1, ZNF302
Column: 41392_2023_1511_MOESM2_ESM.xlsx-E6b_Regulatory_unit_top_genes-Unnamed_1999
Caption: to various clusters using well-established sets of marker genes (Fig. 3c and Supplementary Data **1**)  Supplementary Data 1

Genes (49): ATF2, ADAMTS2, FOXP4, TBC1D19, BRF2, RAD18, ZBED6, ZNF506, TERF1, DNAJC22, NHLRC2, RPAP2, ATR, ZNF486, UNC45A, TRIM13, WDR53, NCAPD3, RCC1L, RSPH10B2, ZCWPW2, SMARCE1, RBMXL1, RBAK, ROM1, TCP11L2, URB2, CLDN23, CAMSAP3, NEMF, COPG2, UBE3B, NOM1, ATL2, THOC1, ZNF700, WASHC2C, HYAL2, PSMC3IP, TSNAX, WDR36, TMEM161A, BUB1, PDZRN3, WSCD2, BDP1, YJU2, NXPE2, SMC5
Column: 41392_2023_1511_MOESM2_ESM.xlsx-E6b_Regulatory_unit_top_genes-Unnamed_2000
Caption: to various clusters using well-established sets of marker genes (Fig. 3c and Supplementary Data **1**)  Supplementary Data 1

Genes (42): HIVEP3, MBD1, YOD1, EEIG2, WDR4, NR2C2AP, SUPT7L, TRAF7, NOP9, FIBIN, PHLDB1, PLOD3, HEXD, H3-5, PSRC1, RRP15, SLC13A2, ARRB1, TFE3, SH3BP1, ZNF594, KCNN4, HNRNPU, PKP1, ZBED4, BICRA, POC1B, TRAF3IP2, PDZK1, EXOC6B, AGPAT5, MFN1, DLEU7, ZNF875, CATSPERB, AIRIM, GLTPD2, RPP21, ZGLP1, DDX23, ZNF610, ZNF771
Column: 41392_2023_1511_MOESM2_ESM.xlsx-E6b_Regulatory_unit_top_genes-Unnamed_2001
Caption: to various clusters using well-established sets of marker genes (Fig. 3c and Supplementary Data **1**)  Supplementary Data 1

Genes (39): MINDY1, CXCL11, GALC, SYNPO2, HOXB7, HPR, SCGB3A2, ERV3-1, FGD5, EIF4ENIF1, HOXB6, PHETA2, ZNF19, GPATCH2L, DSC2, SLC35G2, GBP1, EFNA4, VGLL3, TENT5A, ULK2, DDX23, PHF1, CCNB1IP1, TBC1D22A, TRIM5, GPR143, R3HDM2, FAM13C, ANKRD36, TMED1, DNASE2B, RABGGTA, WDR43, MAPK7, TRHDE, TSHZ3, CYP4F11, GABRB2
Column: 41392_2023_1511_MOESM2_ESM.xlsx-E6b_Regulatory_unit_top_genes-Unnamed_2002
Caption: to various clusters using well-established sets of marker genes (Fig. 3c and Supplementary Data **1**)  Supplementary Data 1

Genes (43): SIRAL1, SIRT3, IGFBP7, SETDB1, APOL1, HPRT1, TNFRSF17, KLF8, SETBP1, ZNF439, DDO, STAC2, CEP85L, BTBD2, PIK3CB, RGS17, NBPF9, CCDC184, POU2F3, EMILIN1, ACE2, FLRT2, MAPK8IP1, CEACAM7, SCAPER, ENC1, ELAC1, ARRB1, TPH1, STYX, ZNF222, C8orf76, ERVW-1, DCUN1D2, CACNG8, SLC29A1, HBQ1, RETREG2, PPP2R5A, PCNT, ARHGEF9, RGS14, MZB1
Column: 41392_2023_1511_MOESM2_ESM.xlsx-E6b_Regulatory_unit_top_genes-Unnamed_2003
Caption: to various clusters using well-established sets of marker genes (Fig. 3c and Supplementary Data **1**)  Supplementary Data 1

Genes (37): TKFC, MAP3K21, SLC19A2, HMG20A, FRZB, ZNF619, EOLA2, PHLDB3, PGAM5, SFRP2, P2RY8, FBXL22, ADAMTS15, GPR143, CCZ1B, TTC9C, ENTREP3, MYO15A, ARAP3, CXCL12, GABBR1, CXCL3, AXIN2, PPP1R26, FAM149B1, EXTL3, PAX6, ZDHHC9, GAB1, CST5, CORO1A, PPP2R1B, CTPS1, PTPRB, NCR3, TRAPPC2, F2R
Column: 41392_2023_1511_MOESM2_ESM.xlsx-E6b_Regulatory_unit_top_genes-Unnamed_2004
Caption: to various clusters using well-established sets of marker genes (Fig. 3c and Supplementary Data **1**)  Supplementary Data 1

Genes (42): MCC, DDX11, SLC40A1, ZNF140, NUP133, ZNF436, TRIM27, RHCE, SYT13, WDR49, COL27A1, ZNF571, SFTPD, PXMP2, NSL1, TRIP11, ASCL3, HMGCS1, RNF2, CELA2B, MINDY1, LDLRAD4, WDPCP, HNRNPA1L2, KRT15, SAP30, IL1R1, SFRP4, VSIG8, ZNF407, SPATC1, FUT8, EDEM3, RAB33A, PEBP4, SFRP5, RASD1, RMDN2, SOX4, TSLP, CEP57, TRMT11
Column: 41392_2023_1511_MOESM2_ESM.xlsx-E6b_Regulatory_unit_top_genes-Unnamed_2005
Caption: to various clusters using well-established sets of marker genes (Fig. 3c and Supplementary Data **1**)  Supplementary Data 1

Genes (39): SLC67A2, ZNF654, ZNF281, TMEM86B, PANK1, KLHL15, ACE2, WTIP, CAPN3, KCNK6, GMNN, HJURP, PUS7, BICD1, LY9, TMEM45A, DYNC1I1, ANGPTL5, MED15, CCNJL, COL6A3, ZNF275, RAB11FIP3, IGF2BP2, KDM4C, FAAP24, PHLPP2, COMP, PPP2R3A, ZBTB22, TNFAIP2, ELP1, FBXL6, RASSF3, NOC3L, TNFRSF21, PEX19, ERMAP, TBC1D10B
Column: 41392_2023_1511_MOESM2_ESM.xlsx-E6b_Regulatory_unit_top_genes-Unnamed_2006
Caption: to various clusters using well-established sets of marker genes (Fig. 3c and Supplementary Data **1**)  Supplementary Data 1

Genes (47): PPP1R14A, TAGLN, DGKE, CSRP1, ZNRF3, SYNPO2, WFDC1, BCHE, GREM2, TNFRSF11B, ACTA2, DMD, FFAR2, FRA10AC1, ZNF549, EDNRB, C11orf24, HOXB7, GPANK1, TPM1, CNN1, SESN3, HDAC4, BMP4, SCARF1, ROR1, MYL9, FLNC, MYOC, GTF2H2C, DES, ITM2C, TPM2, SGCA, PMS1, COXFA4L2, MYLK, HOXA4, KIF26A, DHX16, PLN, RGS5, TACR1, C17orf67, PRKCQ, DPYSL3, RFTN2
Column: 41392_2023_1511_MOESM2_ESM.xlsx-E6b_Regulatory_unit_top_genes-Unnamed_2007
Caption: to various clusters using well-established sets of marker genes (Fig. 3c and Supplementary Data **1**)  Supplementary Data 1

Genes (39): PHKA2, KISS1, TMEM97, TEX10, MT1G, PHLDB3, P4HTM, MUTYH, C1QTNF3, MELTF, PXK, MELK, FLVCR2, GDI1, CDC7, UHRF2, CYP4B1, DACT2, NOXO1, EIF2D, CYP2W1, SLC5A7, FRZB, NEUROD2, NTF3, THSD4, GLMN, NSMAF, THRB, CDCA7, GALNT9, CLYBL, COLGALT2, HCAR2, NUDT10, TRIM40, PARPBP, ANKFN1, NFASC
Column: 41392_2023_1511_MOESM2_ESM.xlsx-E6b_Regulatory_unit_top_genes-Unnamed_2008
Caption: to various clusters using well-established sets of marker genes (Fig. 3c and Supplementary Data **1**)  Supplementary Data 1

Genes (38): SAMD8, NUP35, N4BP2L1, NUDT18, TBC1D3G, IFFO1, MARVELD1, NIPA1, ZNF354C, ARHGAP22, TIFA, SLC34A2, SOX9, SCGB2A1, SASH3, SLC35D1, LPL, STAP1, SLIT2, ITGB6, KSR2, RGS7, MCM2, OBSCN, EPB42, ST6GALNAC3, HAUS8, ORC2, BCL2L15, STK32A, UTY, ZNF367, MYRIP, NUP210, LCOR, ZMYM5, TSPAN31, SETD7
Column: 41392_2023_1511_MOESM2_ESM.xlsx-E6b_Regulatory_unit_top_genes-Unnamed_2009
Caption: to various clusters using well-established sets of marker genes (Fig. 3c and Supplementary Data **1**)  Supplementary Data 1

Genes (38): UQCC6, CHP2, C19orf47, LAYN, ALDH4A1, ZNF34, IGSF8, SMARCC1, CASP1, THNSL2, COL1A1, CPA3, CHN1, NFATC4, AXDND1, ZNF135, ACTG2, MAF, AGPAT4, CDH18, SCN4B, IRAG2, BIRC5, PIK3R1, CC2D2B, YARS2, RBP4, G0S2, CD40LG, TMEM52, RNF128, FAM178B, ZNF821, TPO, KCNA1, WNT4, HSDL2, NT5DC2
Column: 41392_2023_1511_MOESM2_ESM.xlsx-E6b_Regulatory_unit_top_genes-Unnamed_2010
Caption: to various clusters using well-established sets of marker genes (Fig. 3c and Supplementary Data **1**)  Supplementary Data 1

Genes (40): GPRIN2, SERPINB9, ARHGEF10, NTF4, TMSB4Y, PAK6, TNK1, ALDOC, NOD2, KLC3, CCND2, MTF1, MLKL, FMO2, ZNF416, CISH, BTRC, DPYSL3, MYO5A, RFX5, PARS2, MOB3A, STRN3, CALML5, ZNF691, UBD, CNNM3, TRAT1, ZGLP1, POSTN, SCARA5, THSD4, SFRP2, ADAMTSL4, CD72, RALGPS2, PARG, TRAPPC2, CYP8B1, PARD3B
Column: 41392_2023_1511_MOESM2_ESM.xlsx-E6b_Regulatory_unit_top_genes-Unnamed_2011
Caption: to various clusters using well-established sets of marker genes (Fig. 3c and Supplementary Data **1**)  Supplementary Data 1

Genes (40): ZNF124, ZNF74, ZNF432, AFF1, CASQ2, RANGAP1, ARHGAP22, PIBF1, NCBP3, IL4I1, ASPHD2, PHETA2, ACSS3, FXN, SLC8A1, MEAK7, CACNA2D1, MAN2B1, CCNJ, ZNF567, PTGDR, PTAFR, CDK8, PRTG, PNO1, PRB2, KCNJ2, ZNF267, LIX1L, CCDC122, MYC, AASDH, NMUR1, ZFYVE16, LRP6, ZNF559-ZNF177, SUSD3, STOX2, LGALS4, DLL3
Column: 41392_2023_1511_MOESM2_ESM.xlsx-E6b_Regulatory_unit_top_genes-Unnamed_2012
Caption: to various clusters using well-established sets of marker genes (Fig. 3c and Supplementary Data **1**)  Supplementary Data 1

Genes (38): MISO1, P3H2, CBR3, MYPOP, UPK3A, ZNF419, RAB3C, MDC1, CTRB2, STARD9, TSPAN11, AQP7, CCNE2, PLA2G6, MT3, SIX2, GPIHBP1, ADAM33, FER, FCGBP, MUC5B, TLR3, TMPRSS11B, ARK2C, KLRB1, ELN, ZNF519, FRZB, AGPAT4, RNF150, IL3RA, DISC1, TNNT1, MCM10, MAK, ZNF559, KIF15, TRIM31
Column: 41392_2023_1511_MOESM2_ESM.xlsx-E6b_Regulatory_unit_top_genes-Unnamed_2013
Caption: to various clusters using well-established sets of marker genes (Fig. 3c and Supplementary Data **1**)  Supplementary Data 1

Genes (42): TRIM55, TUBB2B, SERPINE2, NT5DC3, EMILIN1, TMEM120B, CCNB2, EGR3, TEX26, IFIT1B, ABI3BP, ARVCF, NTNG1, ABCA8, SCG5, MT1G, SLC9A9, SLC14A1, HOXB3, PTPRT, USHBP1, ANGPTL1, BCL9, TTYH1, ARL6IP1, SLC5A7, ZNF34, GNMT, BIN3, KPNA2, CLNK, RHBDF1, NCAM2, PRB2, ALDH1L1, CEP85, ODF2L, HMCN1, DPP4, HRH1, ABCB1, ZPBP2
Column: 41392_2023_1511_MOESM2_ESM.xlsx-E6b_Regulatory_unit_top_genes-Unnamed_2014
Caption: to various clusters using well-established sets of marker genes (Fig. 3c and Supplementary Data **1**)  Supplementary Data 1

Genes (37): NEIL2, FAM178B, MOXD1, STX1A, ODR4, CTNS, SPIN1, BMP7, HINFP, OSBPL9, CDIN1, TLL1, DIXDC1, SUGP1, RASA1, TTC1, CYP2C18, SLC30A1, DNASE1L1, EFNA5, APAF1, GPR37, MCOLN3, ZNF837, GLMN, LRRC37A3, ENGASE, MYO15A, CHFR, CPOX, MAP3K5, SLC9A8, DDIT4, CEP19, RABEP1, OSM, MAP3K7
Column: 41392_2023_1511_MOESM2_ESM.xlsx-E6b_Regulatory_unit_top_genes-Unnamed_2015
Caption: to various clusters using well-established sets of marker genes (Fig. 3c and Supplementary Data **1**)  Supplementary Data 1

Genes (38): ZC3H12C, OGN, ZNF497, RNF113A, EYA1, RBM20, BBOX1, FILIP1L, SSBP2, HMGN3, SEMA5A, TSC22D1, STIMATE, ADAMTSL3, SELENOP, PPP1R1A, ZBTB16, DCLRE1A, KNDC1, MOV10, CCDC137, ZNF14, NRM, PLA1A, CHP2, MAGI2, USP11, VCAN, TNNT3, DIRAS1, CEACAM4, CCN2, MTSS1, CFAP47, WNT2B, LAYN, PAQR7, LRRC2
Column: 41392_2023_1511_MOESM2_ESM.xlsx-E6b_Regulatory_unit_top_genes-Unnamed_2016
Caption: to various clusters using well-established sets of marker genes (Fig. 3c and Supplementary Data **1**)  Supplementary Data 1

Genes (47): ITGA6, NFATC1, SOWAHD, TMEM71, WDCP, DMAC2L, GATA2, ERCC8, FITM2, PNPO, THAP8, ZC3H10, PRKX, FBXO44, RAET1G, ZSCAN4, VAMP5, DMAC2, ISG20, ISG15, MAP1S, PYGO2, DPY19L1, TBX19, TSEN54, AVIL, AP5M1, NANP, NALCN, SEMA3F, ZSCAN25, OAS3, ZNF135, PAQR7, SIGLEC10, IFIT3, RNF123, STIMATE, SULT2B1, MAMSTR, APOBEC3A, DXO, C3orf52, B3GNT8, ETV7, S100A2, TRMT61A
Column: 41392_2023_1511_MOESM2_ESM.xlsx-E6b_Regulatory_unit_top_genes-Unnamed_2017
Caption: to various clusters using well-established sets of marker genes (Fig. 3c and Supplementary Data **1**)  Supplementary Data 1

Genes (37): IDO1, HAPLN3, CHGB, ZNF66, KLF11, FOXM1, CADM2, PRKACB, ARHGAP31, SLC9C2, SYT11, ASTL, LILRA5, CEP112, ESPN, CSF1, MEIOB, ABCD1, LHFPL6, PDE2A, DHX34, KCNJ1, TMEM91, ODF2L, TERT, SLC2A9, ADAMTSL4, INSC, LRCOL1, MFAP3, RSPO3, SRD5A3, UNC13D, NCR2, C8A, LTB, PIGM
Column: 41392_2023_1511_MOESM2_ESM.xlsx-E6b_Regulatory_unit_top_genes-Unnamed_2018
Caption: to various clusters using well-established sets of marker genes (Fig. 3c and Supplementary Data **1**)  Supplementary Data 1

Genes (42): SNCG, MSRB3, CXCL8, RSPH10B2, TNFSF14, HSPA8, DNAJB1, NR5A2, BAG3, IL6R, DCSTAMP, SERPINH1, KLF4, JAM2, UBC, PDE9A, COLGALT2, BLTP3B, DNAJA1, PXK, NEU1, DLX2, ANXA1, TUBB2A, UBB, VIP, NFKBIE, FKBP4, DEDD, IFI27L1, CUBN, GADD45A, GPAT2, COCH, RGCC, PCBP4, CASTOR1, ZNF385D, ETV7, RTKN, KANK3, ATP8B2
Column: 41392_2023_1511_MOESM2_ESM.xlsx-E6b_Regulatory_unit_top_genes-Unnamed_2019
Caption: to various clusters using well-established sets of marker genes (Fig. 3c and Supplementary Data **1**)  Supplementary Data 1

Genes (36): CEP41, COMP, MAPRE2, HCN4, TET1, RAMP1, LDOC1, LMAN2L, ATAD3B, EEPD1, CEP295, SDS, OSR2, PSPC1, PRTFDC1, SCG5, LYL1, MKX, C1QTNF12, THOP1, TUBG1, UBE2S, BUB1, DLGAP5, NEURL1B, WBP11, RGS5, DCLRE1A, H2BC15, SERPINI1, YIF1B, ALDH1A2, AMIGO2, GLRA3, ST3GAL3, ZNF862
Column: 41392_2023_1511_MOESM2_ESM.xlsx-E6b_Regulatory_unit_top_genes-Unnamed_2020
Caption: to various clusters using well-established sets of marker genes (Fig. 3c and Supplementary Data **1**)  Supplementary Data 1

Genes (44): TRMT61A, GATD1, BCL9L, ATP4B, NME6, TMEM184B, SETD6, SERHL2, CCR10, PPM1K, KIF4A, CALR3, CA5B, CNNM1, DNAJC28, REEP1, NPIPB15, KLLN, GLI2, MYL5, RAET1E, RNF216, NEK8, TMPRSS3, BTRC, PPP1R35, HACD2, ALKBH8, TFCP2, SNX25, FREM2, PARG, IKZF4, EDEM3, DAPK1, HDGFL2, STAC2, SLC7A1, CARF, AACS, OXSR1, KLKB1, MAP10, ELP1
Column: 41392_2023_1511_MOESM2_ESM.xlsx-E6b_Regulatory_unit_top_genes-Unnamed_2021
Caption: to various clusters using well-established sets of marker genes (Fig. 3c and Supplementary Data **1**)  Supplementary Data 1

Genes (40): PSIP1, SP140, MALT1, TPM1, EPS15L1, SLC16A11, CCL17, CELF2, FCRL5, CYP4Z1, ENTPD1, PLEKHO1, FBXO5, ACTA2, C2CD4B, GPR82, EDN3, FCMR, SNED1, PTGER3, RAB8B, TRAF5, MED22, RAB26, VPREB3, IL7R, ZNF267, IL2RG, WWOX, VCAM1, TSHZ3, NOS1AP, SHISA9, MATK, POU2F2, PCBP4, HVCN1, HDAC11, NRL, CD19
Column: 41392_2023_1511_MOESM2_ESM.xlsx-E6b_Regulatory_unit_top_genes-Unnamed_2022
Caption: to various clusters using well-established sets of marker genes (Fig. 3c and Supplementary Data **1**)  Supplementary Data 1

Genes (41): IFNG, AACS, SIX5, PDCD1LG2, IPO9, ZNF362, ZC3H14, SP4, FAM241A, MBIP, FEM1B, XPO4, MATN2, TNIK, BTBD8, SLC7A1, TMEM53, WDSUB1, HSD17B1, SNX11, SLC35A4, GATAD2B, SLC50A1, TSPAN18, ZNF28, TRAFD1, SUCLA2, KDM3A, SLX4IP, ZAP70, PLAG1, CPM, APPBP2, NOD2, SLC25A40, SIN3A, RETN, SCGB2A1, AQP3, ZDHHC2, RBM12
Column: 41392_2023_1511_MOESM2_ESM.xlsx-E6b_Regulatory_unit_top_genes-Unnamed_2023
Caption: to various clusters using well-established sets of marker genes (Fig. 3c and Supplementary Data **1**)  Supplementary Data 1

Genes (42): BLOC1S6, ZNF662, CCN2, CLASRP, FKRP, EME2, STX1A, C4orf36, AP2A1, LANCL1, CDKL2, ZC3HC1, TXLNG, BSND, TIGD2, KCNJ2, EGFL6, KCTD21, ZMAT1, GPR153, ABTB1, GPANK1, ETAA1, CYP27C1, ZNF175, AASS, DSEL, RAP2C, PEX39, ADGRG7, PPP2R3B, OLFML3, GOLGA8B, FAM131C, BICRAL, TRIM66, DLST, SLX4, GSDMC, SLC33A1, ARSA, ADAMTSL5
Column: 41392_2023_1511_MOESM2_ESM.xlsx-E6b_Regulatory_unit_top_genes-Unnamed_2024
Caption: to various clusters using well-established sets of marker genes (Fig. 3c and Supplementary Data **1**)  Supplementary Data 1

Genes (35): EME2, SKI, KCNMB3, SEMA4D, BRD9, SPANXN3, TCF4, VXN, OGN, MYOM1, FAT4, CTU1, ORC5, FBXO27, SLX4, HEG1, CLU, TTC33, NUP62CL, KIF26A, UBASH3A, ARHGEF2, KLF4, BIN1, ZMYM3, FIRRM, SGTB, ZFP36L2, PNRC2, THSD1, GAS2L3, TEX22, ZNF621, GPR34, CAV1
Column: 41392_2023_1511_MOESM2_ESM.xlsx-E6b_Regulatory_unit_top_genes-Unnamed_2025
Caption: to various clusters using well-established sets of marker genes (Fig. 3c and Supplementary Data **1**)  Supplementary Data 1

Genes (33): FBXO31, ZNF684, CEACAM21, CD96, POU2AF2, C8orf44-SGK3, BEND5, GTF2H4, TPRG1, USP2, CA2, KIAA0753, FAM81A, DPF1, BSCL2, RPRML, PRDM1, ZNF804A, ZNF497, EXOSC10, CNR1, PPP4R4, TVP23C, HSD11B1L, GTPBP6, CD300C, LARP6, FAM216A, SLC46A2, CKLF, SMAD9, SLC1A2, RYR3
Column: 41392_2023_1511_MOESM2_ESM.xlsx-E6b_Regulatory_unit_top_genes-Unnamed_2026
Caption: to various clusters using well-established sets of marker genes (Fig. 3c and Supplementary Data **1**)  Supplementary Data 1

Genes (37): CALCRL, SLC5A11, PHKA1, RRS1, PRODH, CKMT2, MINDY4, ZNF823, MROH9, TMEM239, CLYBL, NDUFAF4, PPIAL4C, MTBP, EPN3, RNF39, HDHD5, CNTNAP3, PLN, SLC6A14, MT1H, DIO2, CPA4, GPS2, SERPINH1, CSF2RB, ANKFN1, NPW, MDFI, OTOF, CXCL2, EPHX1, ITLN1, NSG1, MUC21, FGD5, ZFHX2
Column: 41392_2023_1511_MOESM2_ESM.xlsx-E6b_Regulatory_unit_top_genes-Unnamed_2027
Caption: to various clusters using well-established sets of marker genes (Fig. 3c and Supplementary Data **1**)  Supplementary Data 1

Genes (43): SUGCT, HAMP, CEP112, PTCH1, TENM4, OAS1, EXOC3L2, TMEM45A, ADAMTS2, DPYD, HNF4G, SNRNP27, PI16, TNFRSF12A, PRP4K, IRAG1, PRSS1, RAD51B, GOLT1A, VTN, ITGAD, SCAI, KCNK6, CPXM2, UNC79, WWP2, ETV7, BIK, SCUBE1, GPHRA, NBPF9, FGFR3, TEAD2, ZNF180, ZDHHC15, KLHL31, PCSK1, CLK3, ZNF532, ZSCAN18, ZNF334, ABCA6, C17orf100
Column: 41392_2023_1511_MOESM2_ESM.xlsx-E6b_Regulatory_unit_top_genes-Unnamed_2028
Caption: to various clusters using well-established sets of marker genes (Fig. 3c and Supplementary Data **1**)  Supplementary Data 1

Genes (39): PLA2G2C, RNF113A, TRERF1, BRI3BP, GPR88, GOLGA8R, RSRP1, CD300E, PDE4D, PALD1, SERPINB9, CDH5, FKBP1C, MMP1, GCAT, EARS2, NOTCH4, MS4A2, NRG2, CD247, MAG, GRAMD1B, TRMT2A, DOCK1, FDCSP, NEUROD2, JAKMIP1, FADS2, NOL10, PDCD11, ACVR2B, CLEC1A, RAPGEF6, COL4A1, IRF2BP1, POU2AF3, SEMA4A, B3GALT2, UACA
Column: 41392_2023_1511_MOESM2_ESM.xlsx-E6b_Regulatory_unit_top_genes-Unnamed_2029
Caption: to various clusters using well-established sets of marker genes (Fig. 3c and Supplementary Data **1**)  Supplementary Data 1

Genes (36): TRUB1, FGFR3, DENND6A, SLC8A1, HYAL2, TTC39B, PKDCC, MINPP1, IL10, ZNF576, TRIM21, STK3, ETV5, LAMA4, PPFIBP1, TIAL1, CYTIP, GIMAP2, SCGB2A1, ESD, MUC5B, SGK1, ADGRE3, PEBP4, PEX3, CD200, CD7, VARS1, HECTD2, DTX1, NHSL1, DLGAP2, PPIP5K2, RAMP2, EDEM3, REG4
Column: 41392_2023_1511_MOESM2_ESM.xlsx-E6b_Regulatory_unit_top_genes-Unnamed_2030
Caption: to various clusters using well-established sets of marker genes (Fig. 3c and Supplementary Data **1**)  Supplementary Data 1

Genes (38): NEK3, ZNF683, ZNF391, RNF43, AKTIP, ADAM12, RASIP1, NCAPG, BMP4, SNX31, MKI67, KCTD1, MED18, LAMC1, SPOP, SFXN5, ACACB, SEC22C, CELSR2, PEX5, TCF20, SRF, CDH3, MICB, PSMB11, SUPV3L1, ACAD10, MEX3C, YTHDF1, ASB1, CCAR2, DBF4, MYO10, MFNG, CAPN14, CTCF, CTPS1, TTC14
Column: 41392_2023_1511_MOESM2_ESM.xlsx-E6b_Regulatory_unit_top_genes-Unnamed_2031
Caption: to various clusters using well-established sets of marker genes (Fig. 3c and Supplementary Data **1**)  Supplementary Data 1

Genes (38): BRMS1L, CCDC15, PITPNC1, CCN6, P2RX6, CSNK2A3, FBXL18, MBNL3, CDR2, PRDM8, TDRD12, TRIM31, GZMB, ETV4, SMURF2, SLC36A1, AKR1B10, NRAS, NEK9, MED26, FGF13, SH3GL3, S100A12, GANC, DNMBP, RNFT2, JAKMIP1, MBLAC1, HUNK, MAEL, ARHGEF5, CLCF1, AP4E1, TNK2, BCL9, ZNF611, SYT13, PLEKHA8
Column: 41392_2023_1511_MOESM2_ESM.xlsx-E6b_Regulatory_unit_top_genes-Unnamed_2032
Caption: to various clusters using well-established sets of marker genes (Fig. 3c and Supplementary Data **1**)  Supplementary Data 1

Genes (38): PTX3, CHAC1, PHLDB3, ZNF804A, S100B, RPUSD4, CSF3, MS4A2, FMOD, TMEM45A, LTB4R, MYL4, THG1L, CLEC10A, CPA3, SH2D4B, CTH, MGP, XKRX, DEPDC1, WDR72, PARP3, NOL8, JUND, NEUROD2, DMRTA1, NCAPG, ADAMTSL3, BARX2, JRKL, IKZF1, PRR4, GSTO1, ENOX1, SRPX, DSEL, PYGO1, GATA6
Column: 41392_2023_1511_MOESM2_ESM.xlsx-E6b_Regulatory_unit_top_genes-Unnamed_2033
Caption: to various clusters using well-established sets of marker genes (Fig. 3c and Supplementary Data **1**)  Supplementary Data 1

Genes (40): CLU, KCNJ15, THOC6, SFXN5, TOPORS, RAE1, RHBDL1, CCDC106, EPHB3, ZNF675, HP, CDIP1, ECHDC3, TAF4B, ING3, CHRNA5, ZNF595, HAUS5, CRABP2, SPRY2, DDX39B, FBXO48, TSTD2, THAP1, ARMCX2, SEC14L2, ANKDD1A, BIRC2, SOX8, ANKAR, CFAP418, DGCR8, NAIP, ETFA, OSR1, IMMP2L, HAUS4, F2R, FER, THAP6
Column: 41392_2023_1511_MOESM2_ESM.xlsx-E6b_Regulatory_unit_top_genes-Unnamed_2034
Caption: to various clusters using well-established sets of marker genes (Fig. 3c and Supplementary Data **1**)  Supplementary Data 1

Genes (48): IL32, PDSS1, DDB2, VWCE, MEST, TBC1D17, FABP5, POLR1E, SFN, ATG7, EXOSC8, TROAP, DKC1, F12, TOP2A, RCE1, TAF1A, KPNA2, PAICS, ATP23, PSRC1, SIKE1, GART, ERCC5, CERS5, RPS6KA5, LBR, UBE2C, WDR76, ATRIP, CDCA3, POLG, ODC1, ACTRT3, THNSL1, OLFML2A, PREX2, CCDC86, SCN7A, GPX8, SKA1, CRABP2, NOP16, CCDC51, NUF2, COPS5, KBTBD2, UTP23
Column: 41392_2023_1511_MOESM2_ESM.xlsx-E6b_Regulatory_unit_top_genes-Unnamed_2035
Caption: to various clusters using well-established sets of marker genes (Fig. 3c and Supplementary Data **1**)  Supplementary Data 1

Genes (42): FERRY3, MTMR11, DIPK2A, LRRC8E, NXT2, ZNF649, HDAC8, ACSM1, TGDS, RAB26, COL1A1, ZNF253, SP5, ZBED1, TCF20, TGFBRAP1, TRPC4AP, MLLT10, TMCC1, KREMEN2, GMEB2, PEX1, APCDD1, GIGYF2, RAD18, CTU1, RANGAP1, ZSCAN32, PARP11, RNF43, VPS9D1, RPL17-C18orf32, USP42, BIVM, ASB1, TCFL5, GATA1, ATG10, TTLL6, ARL4D, ZNF775, PGF
Column: 41392_2023_1511_MOESM2_ESM.xlsx-E6b_Regulatory_unit_top_genes-Unnamed_2036
Caption: to various clusters using well-established sets of marker genes (Fig. 3c and Supplementary Data **1**)  Supplementary Data 1

Genes (41): ZNF20, MAP6, ENDOG, TTBK2, ERCC1, TSPAN11, CFAP53, CSPP1, CEP89, DYNLRB2, IFT27, RPGR, NLK, SMIM22, KATNA1, OR2AT4, DYNLL1, AK9, MEIG1, GABRB3, OCEL1, KCNJ16, CIMIP1, DNAAF4, CCDC146, CCDC180, CALM1, FAM111B, HMGN5, SMPD2, KLHDC9, TGM3, TEKT4, CFAP276, OFD1, NTF4, RUVBL2, GPR162, EFCAB11, ARMH4, NLRP2
Column: 41392_2023_1511_MOESM2_ESM.xlsx-E6b_Regulatory_unit_top_genes-Unnamed_2037
Caption: to various clusters using well-established sets of marker genes (Fig. 3c and Supplementary Data **1**)  Supplementary Data 1

Genes (40): RIPOR1, TIGD4, PRR5L, LXN, NOL11, LEAP2, POU2F3, NAPB, ANXA4, SEC31B, ASMTL, EME2, PDE7A, TMEM52, PAPPA, TMEM238L, CHRNA7, EPHB6, SLC25A38, BOLA1, HDAC3, PPP2R2B, PTDSS2, WBP2NL, RYR2, LONRF2, KLF12, RINT1, TSPYL2, MMP1, ZNF205, TNNT2, SLC36A4, PPP1R37, PCGF6, E2F5, MX2, KIAA1958, MUC5B, ZNF174
Column: 41392_2023_1511_MOESM2_ESM.xlsx-E6b_Regulatory_unit_top_genes-Unnamed_2038
Caption: to various clusters using well-established sets of marker genes (Fig. 3c and Supplementary Data **1**)  Supplementary Data 1

Genes (41): FBXL2, RNF208, ZNF25, ARFIP1, INSM1, CNOT6, ARVCF, FGFR3, SGK3, TMEM175, HROB, INTS7, DSG3, TTC12, AACS, MMRN1, CCBE1, COL9A3, C14orf93, GATA1, HIBCH, STT3A, ARMH1, IL10, TMEM267, C1orf216, ARRDC4, SAMD11, AQP7, KLRC2, SIX5, DCHS1, SACK1D, ACAD10, ZNF75D, CCDC34, PHLDB3, CNTN3, E4F1, GON4L, POLN
Column: 41392_2023_1511_MOESM2_ESM.xlsx-E6b_Regulatory_unit_top_genes-Unnamed_2039
Caption: to various clusters using well-established sets of marker genes (Fig. 3c and Supplementary Data **1**)  Supplementary Data 1

Genes (34): NSUN3, SYDE2, RAD50, THAP2, PTPN20, SLX4IP, CERS5, PLIN5, CCDC122, XPO5, CATSPERB, LMX1B, NSUN6, NPAS3, ZNF205, RELL1, SANBR, CHST4, RELT, RPN1, SAMTOR, VLDLR, CFAP61, SLC25A13, GHDC, HPS6, FXYD2, ENOX2, IL1RN, FPR2, PHKA1, TASL, ADAM12, MALT1
Column: 41392_2023_1511_MOESM2_ESM.xlsx-E6b_Regulatory_unit_top_genes-Unnamed_2040
Caption: to various clusters using well-established sets of marker genes (Fig. 3c and Supplementary Data **1**)  Supplementary Data 1

Genes (40): PDGFA, TCEAL2, CRYBG3, SMTN, RPTN, NAT1, SOX6, CCDC86, ALAS2, SEC23A, HERC5, GLT1D1, PIK3CD, LY6H, SFXN1, FOLR1, HRK, EMSY, IFIT2, ESCO2, OBP2A, THAP8, SORBS3, HECW2, WDR17, AKAP6, ADGRG7, PKD1L1, ZNF687, SMARCD3, PIM2, KLRG1, DCUN1D4, CNN1, ZNF425, PTGR2, TWSG1, NPIPA1, EDN2, HSD17B13
Column: 41392_2023_1511_MOESM2_ESM.xlsx-E6b_Regulatory_unit_top_genes-Unnamed_2041
Caption: to various clusters using well-established sets of marker genes (Fig. 3c and Supplementary Data **1**)  Supplementary Data 1

Genes (43): SAXO4, ADORA2B, PTCRA, OR7E24, CRLF1, LAMA3, LRP2BP, PRELID3B, TCF7, ADGRL1, MYEOV, ZNF705G, WDR5, ANGPT2, AMZ1, SLC23A1, SGF29, CACNA1D, GPHRA, LMBR1L, TTC23, EFTUD2, TESK2, GSTA3, SMG9, IGF2R, SLC36A1, POLR3A, TAGLN2, UPRT, NUP133, TMEM39B, LILRA4, COQ6, POLR1B, RDX, CAAP1, MED8, GPN2, CACNB3, SORCS2, ALDH3A2, SMARCD3
Column: 41392_2023_1511_MOESM2_ESM.xlsx-E6b_Regulatory_unit_top_genes-Unnamed_2042
Caption: to various clusters using well-established sets of marker genes (Fig. 3c and Supplementary Data **1**)  Supplementary Data 1

Genes (36): KISS1, TSPOAP1, FILIP1L, RUMY4, GPC4, PLIN5, C1QTNF2, SLC4A8, VLDLR, TNNC2, FKRP, PARD6A, C2orf92, ZFP41, PROCA1, ZNF142, DLGAP5, JAM3, IL22RA1, POLR1G, RGL4, PRDM11, SYT15, GATB, DNMT3A, ZNF43, ZNF507, AVPR2, TTC6, ABCA8, RBM24, SLC15A4, CDH13, DCHS1, KAT8, NACA2
Column: 41392_2023_1511_MOESM2_ESM.xlsx-E6b_Regulatory_unit_top_genes-Unnamed_2043
Caption: to various clusters using well-established sets of marker genes (Fig. 3c and Supplementary Data **1**)  Supplementary Data 1

Genes (41): KLRC2, HDAC10, CMBL, LTBP2, ZNRF2, QRICH1, TNK1, VNN2, TBX19, ALG9, SLC35E2B, ZNF512, MAPRE1, RNASEK, MMP23B, KCNK2, ZNF804A, PTBP2, ABCB5, ADO, IL26, RNF39, RIMKLB, SEC14L2, CEP19, CSMD1, TAF13, EEF2K, ABCB10, TMEM185B, GPR155, PDE4D, NCR3, NKIRAS2, RAP1GAP2, COL17A1, ZNF317, BAALC, IFNG, PLCB1, SCNN1G
Column: 41392_2023_1511_MOESM2_ESM.xlsx-E6b_Regulatory_unit_top_genes-Unnamed_2044
Caption: to various clusters using well-established sets of marker genes (Fig. 3c and Supplementary Data **1**)  Supplementary Data 1

Genes (35): LRRC2, CREBL2, GSTM5, PRDM15, WRAP53, SPAG5, TAPT1, SIGLEC14, SURF6, TPRN, FREM3, ESYT1, CD200, RNASE6, PRX, LAMP3, ADH6, CBL, GLRX, TNNC1, SPOCK2, LCA5, GNG7, PPP1R26, GRM5, GBP6, ADGRE1, SLC23A1, NOTCH4, GNL3L, LIF, GABRB2, BLTP3A, PXMP2, UTF1
Column: 41392_2023_1511_MOESM2_ESM.xlsx-E6b_Regulatory_unit_top_genes-Unnamed_2045
Caption: to various clusters using well-established sets of marker genes (Fig. 3c and Supplementary Data **1**)  Supplementary Data 1

Paper: PMC10256976 (part 38 of 42)
